Gene lists read by software from the paper's tables and supplementary files (Rummagene). Names were converted to human gene symbols, whatever the organism studied; row order is not kept.

Genes (21): ARX, CACNG4, CALR, DHRS2, DKKL1, GRIK3, GRIN1, HOXA3, ID4, INA, NEFL, NPIPB3, NR6A1, PRR11, SELL, SHD, SOX4, SULT4A1, SYCE1, TMEFF1, VCAM1
Column: vdac140_suppl_supplementary_table_s5.xlsx-Tabelle1-Genes
Caption: epitopes per patient were selected for the assessment of spontaneous intratumoral T cell responses (**Supplementary Table 5**)  Click here for additional data file

Genes (235): ACRBP, ACTL8, ADAM2, ADAM29, AKAP3, AKAP4, ANKRD45, ARMC3, ARX, ATAD2, BAGE, BAGE3, BAGE4, BAGE5, BLTP2, BRDT, CABYR, CAGE1, CALR3, CBLL2, CCDC110, CCDC33, CCDC62, CCDC83, CCNA1, CEP290, CEP55, CIMAP1A, CNOT9, COX6B2, CPXCR1, CRISP2, CSAG1, CSAG2, CT45A1, CT45A2, CT45A3, CT45A5, CT45A6, CT47A1, CT47A10, CT47A11, CT47A2, CT47A3, CT47A4, CT47A5, CT47A6, CT47A7, CT47A8, CT47A9, CT47B1, CT55, CTAG1A, CTAG1B, CTAG2, CTAGE1, CTCFL, CTNNA2, DCAF12, DDX43, DDX53, DKKL1, DMRT1, DNAJB8, DPPA2, ELOVL4, EPPIN, FAM133A, FATE1, FBXO39, FMR1NB, FTHL17, GAGE1, GAGE12B, GAGE12C, GAGE12D, GAGE12E, GAGE12F, GAGE12G, GAGE12H, GAGE12I, GAGE12J, GAGE13, GAGE2A, GAGE4, GAGE5, GAGE6, GAGE7, GAGE8, GOLGA6L2, GPAT2, GPATCH2, HEMGN, HORMAD1, HORMAD2, HSPB9, IGF2BP3, IGSF11, IHO1, IL13RA2, KDM5B, KIF20B, KIF2C, KNL1, LDHC, LEMD1, LIPI, LUZP4, LY6K, MAEL, MAGEA1, MAGEA10, MAGEA11, MAGEA12, MAGEA2, MAGEA2B, MAGEA3, MAGEA4, MAGEA6, MAGEA8, MAGEA9, MAGEB1, MAGEB2, MAGEB3, MAGEB4, MAGEB5, MAGEB6, MAGEC1, MAGEC2, MAGEC3, MIA2, MORC1, NLRP4, NOL4, NR6A1, NUF2, NXF2, NXF2B, ODF1, ODF2, ODF4, OIP5, OTOA, PAGE1, PAGE2, PAGE2B, PAGE3, PAGE4, PAGE5, PASD1, PBK, PIWIL1, PIWIL2, PLAC1, PLEKHA5, POTEA, POTEB, POTEC, POTED, POTEE, POTEG, POTEH, PRAME, PRM1, PRM2, PRSS50, PRSS54, PRSS55, PTPN20, RBM46, REC114, RGS22, RNF17, ROPN1, SAGE1, SEMG1, SLCO6A1, SPA17, SPACA3, SPAG1, SPAG17, SPAG4, SPAG6, SPAG8, SPAG9, SPANXA1, SPANXA2, SPANXB1, SPANXC, SPANXD, SPANXN1, SPANXN2, SPANXN3, SPANXN4, SPANXN5, SPATA19, SPEF2, SPMAP2, SPO11, SSX1, SSX2, SSX2B, SSX3, SSX4, SSX4B, SSX5, SSX7, SYCE1, SYCP1, TAF7L, TDRD1, TDRD6, TEKT5, TENT5D, TEX101, TEX14, TEX15, TFDP3, TMEFF1, TMEFF2, TMEM108, TMPRSS12, TPPP2, TPTE, TSGA10, TSPY2, TSPY3, TSSK6, TTK, TULP2, XAGE1B, XAGE2, XAGE3, XAGE5, ZNF165
Column: vdac140_suppl_supplementary_table_s6.xlsx-Tabelle1-RNAseq
Caption: assessments, the range of intraindividual TAA candidate expression levels was larger (Figure 3D, E; **Supplementary Table 6**)  Click here for additional data file

Genes (206): ACRBP, ACTL8, ADAM2, ADAM29, AKAP3, AKAP4, ANKRD45, ARMC3, ARX, ATAD2, BAGE, BAGE4, BAGE5, BLTP2, BRDT, CABYR, CAGE1, CALR3, CBLL2, CCDC110, CCDC33, CCDC62, CCDC83, CCNA1, CEP290, CEP55, CIMAP1A, CNOT9, COX6B2, CPXCR1, CRISP2, CSAG1, CT45A2, CT45A3, CT45A5, CT45A6, CT47A10, CT47A11, CT47A2, CT47A3, CT47A4, CT47A5, CT47A6, CT47A7, CT47A8, CT47A9, CT47B1, CT55, CTAG1B, CTAG2, CTAGE1, CTCFL, CTNNA2, DCAF12, DDX43, DDX53, DKKL1, DMRT1, DNAJB8, DPPA2, ELOVL4, FAM133A, FATE1, FBXO39, FMR1NB, FTHL17, GAGE1, GAGE12G, GAGE12H, GAGE12I, GAGE12J, GAGE13, GAGE2A, GAGE4, GAGE5, GAGE6, GAGE7, GAGE8, GOLGA6L2, GPAT2, GPATCH2, HEMGN, HORMAD1, HORMAD2, HSPB9, IGF2BP3, IGSF11, IHO1, IL13RA2, KDM5B, KIF20B, KIF2C, KNL1, LDHC, LEMD1, LIPI, LUZP4, LY6K, MAEL, MAGEA1, MAGEA10, MAGEA11, MAGEA12, MAGEA2B, MAGEA3, MAGEA4, MAGEA6, MAGEA8, MAGEB1, MAGEB2, MAGEB3, MAGEB4, MAGEB5, MAGEB6, MAGEC1, MAGEC2, MAGEC3, MIA2, MORC1, NLRP4, NOL4, NR6A1, NUF2, NXF2B, ODF1, ODF2, ODF4, OIP5, PAGE1, PAGE2, PAGE2B, PAGE3, PAGE4, PAGE5, PASD1, PBK, PIWIL1, PIWIL2, PLAC1, PLEKHA5, POTEB, POTEC, POTED, POTEE, POTEH, PRAME, PRM1, PRM2, PRSS50, PRSS54, PRSS55, RBM46, REC114, RGS22, RNF17, ROPN1, SAGE1, SEMG1, SLCO6A1, SPA17, SPACA3, SPAG1, SPAG17, SPAG4, SPAG6, SPAG8, SPAG9, SPANXC, SPANXN2, SPANXN3, SPANXN4, SPANXN5, SPATA19, SPEF2, SPMAP2, SPO11, SSX1, SSX2, SSX3, SSX5, SSX7, SYCE1, SYCP1, TAF7L, TDRD1, TDRD6, TEKT5, TENT5D, TEX101, TEX14, TEX15, TFDP3, TMEFF2, TMEM108, TMPRSS12, TPPP2, TPTE, TSGA10, TSPY2, TSSK6, TTK, TULP2, XAGE2, XAGE3, XAGE5, ZNF165
Column: vdac140_suppl_supplementary_table_s4.xlsx-Tabelle2-Unnamed_0
Caption: that match transcripts from previously reported common TAA retrieved from CTdatabase (Figure 3B, C; **Supplementary Table 4**)  Click here for additional data file

Genes (121): ACRBP, ACTL8, ADAM2, ADAM29, AKAP3, AKAP4, ANKRD45, ARMC3, ARX, ATAD2, BAGE, BRDT, CABYR, CAGE1, CALR3, CBLL2, CCDC110, CCDC33, CCDC62, CCDC83, CEP290, CEP55, CIMAP1A, CNOT9, COX6B2, CPXCR1, CSAG1, CT45A1, CT55, CTAGE1, CTCFL, CTNNA2, DCAF12, DDX43, DDX53, DKKL1, DMRT1, DNAJB8, DPPA2, ELOVL4, EPPIN, FAM133A, FATE1, FBXO39, FMR1NB, FTHL17, GPAT2, GPATCH2, HEMGN, HORMAD1, HSPB9, IGSF11, IHO1, KDM5B, KIF20B, KIF2C, LDHC, LEMD1, LIPI, LUZP4, LY6K, LYPD6B, MAEL, MAGEC1, MAGEC2, MORC1, NLRP4, NOL4, NR6A1, NXF2, ODF1, ODF2, ODF4, OIP5, OTOA, PAGE5, PASD1, PBK, PLAC1, PRAME, PRSS50, PRSS54, PRSS55, PTPN20, RBM46, RGS22, ROPN1, SAGE1, SEMG1, SLCO6A1, SPA17, SPACA3, SPAG1, SPAG17, SPAG4, SPAG6, SPAG8, SPAG9, SPATA19, SPEF2, SPMAP2, SPO11, SYCE1, SYCP1, TAF7L, TDRD1, TENT5D, TEX101, TEX14, TEX15, TFDP3, TMEM108, TMPRSS12, TPPP2, TPTE, TSGA10, TSPY1, TSSK6, TTK, TULP2, ZNF165
Column: vdac140_suppl_supplementary_table_s2.xlsx-Tabelle1-Gene_family
Caption: were compiled based on (I) pre-described pan-cancer TAA retrieved from CTdatabase (n = 276) (**Supplementary Table 2**)  Click here for additional data file

Genes (228): ACRBP, ACTL8, ADAM2, ADAM29, AKAP3, AKAP4, ANKRD45, ARMC3, ARX, ATAD2, BAGE, BAGE3, BAGE4, BAGE5, BLTP2, BRDT, CABYR, CAGE1, CALR3, CBLL2, CCDC110, CCDC33, CCDC62, CCDC83, CEP290, CEP55, CIMAP1A, CNOT9, COX6B2, CPXCR1, CRISP2, CSAG1, CSAG2, CT45A1, CT45A2, CT45A3, CT45A5, CT45A6, CT47A1, CT47A10, CT47A11, CT47A2, CT47A3, CT47A4, CT47A5, CT47A6, CT47A7, CT47A8, CT47A9, CT47B1, CT55, CTAG1A, CTAG1B, CTAG2, CTAGE1, CTCFL, CTNNA2, DCAF12, DDX43, DDX53, DKKL1, DMRT1, DNAJB8, DPPA2, ELOVL4, EPPIN, FAM133A, FATE1, FBXO39, FMR1NB, FTHL17, GAGE1, GAGE12B, GAGE12C, GAGE12D, GAGE12E, GAGE12F, GAGE12G, GAGE12H, GAGE12I, GAGE12J, GAGE13, GAGE2A, GAGE4, GAGE5, GAGE6, GAGE7, GAGE8, GPAT2, GPATCH2, HORMAD1, HORMAD2, HSPB9, IGSF11, IHO1, IL13RA2, KDM5B, KIF20B, KIF2C, KNL1, LDHC, LEMD1, LIPI, LUZP4, LY6K, MAEL, MAGEA1, MAGEA10, MAGEA11, MAGEA12, MAGEA2, MAGEA2B, MAGEA3, MAGEA4, MAGEA6, MAGEA8, MAGEA9, MAGEB1, MAGEB2, MAGEB3, MAGEB4, MAGEB5, MAGEB6, MAGEC1, MAGEC2, MAGEC3, MIA2, MORC1, NLRP4, NOL4, NR6A1, NUF2, NXF2, NXF2B, ODF1, ODF2, ODF4, OIP5, OTOA, PAGE1, PAGE2, PAGE2B, PAGE3, PAGE4, PAGE5, PASD1, PBK, PIWIL2, PLAC1, POTEA, POTEB, POTEC, POTED, POTEE, POTEG, POTEH, PRAME, PRM1, PRM2, PRSS50, PRSS54, PRSS55, PTPN20, RBM46, REC114, RGS22, RNF17, ROPN1, SAGE1, SEMG1, SLCO6A1, SPA17, SPACA3, SPAG1, SPAG17, SPAG4, SPAG6, SPAG8, SPAG9, SPANXA1, SPANXA2, SPANXB1, SPANXC, SPANXD, SPANXN1, SPANXN2, SPANXN3, SPANXN4, SPANXN5, SPATA19, SPEF2, SPMAP2, SPO11, SSX1, SSX2, SSX3, SSX4, SSX4B, SSX5, SSX7, SYCE1, SYCP1, TAF7L, TDRD1, TDRD6, TEKT5, TENT5D, TEX101, TEX14, TEX15, TFDP3, TMEFF1, TMEFF2, TMEM108, TMPRSS12, TPPP2, TPTE, TSGA10, TSPY2, TSPY3, TSSK6, TTK, TULP2, XAGE1B, XAGE2, XAGE3, XAGE5, ZNF165
Column: vdac140_suppl_supplementary_table_s2.xlsx-Tabelle1-Family_member
Caption: were compiled based on (I) pre-described pan-cancer TAA retrieved from CTdatabase (n = 276) (**Supplementary Table 2**)  Click here for additional data file

Genes (176): ACRBP, ACTL8, ADAM2, ADAM29, AKAP3, AKAP4, ARMC3, ATAD2, BAGE, BAGE3, BAGE4, BAGE5, BRDT, CABYR, CAGE1, CALR3, CBLL2, CCDC110, CCDC33, CCDC83, CCNA1, CEP290, CIMAP1A, COX6B2, CPXCR1, CRISP2, CSAG1, CT45A1, CT45A2, CT45A3, CT45A5, CT45A6, CT47A1, CT47A10, CT47A11, CT47A2, CT47A3, CT47A4, CT47A5, CT47A6, CT47A7, CT47A8, CT47A9, CT47B1, CT55, CT83, CTAG2, CTAGE1, CTCFL, DCAF12, DDX43, DDX53, DKKL1, DMRT1, DNAJB8, DPPA2, EPPIN, FATE1, FBXO39, FMR1NB, FTHL17, GAGE1, GAGE5, GAGE6, GOLGA6L2, HEMGN, HORMAD1, HORMAD2, HSPB9, IGF2BP3, IHO1, KDM5B, KIF2C, KNL1, LDHC, LEMD1, LIPI, LOC100533997, LUZP4, LY6K, MAEL, MAGEA1, MAGEA10, MAGEA11, MAGEA12, MAGEA3, MAGEA4, MAGEA6, MAGEA8, MAGEB1, MAGEB2, MAGEB3, MAGEB4, MAGEB5, MAGEB6, MAGEC1, MAGEC2, MAGEC3, MORC1, NR6A1, NUF2, NXF2, ODF1, ODF4, OIP5, OTOA, PAGE1, PAGE2, PAGE2B, PAGE3, PAGE4, PAGE5, PASD1, PBK, PIWIL1, PLAC1, POTEA, POTEB, POTEC, POTED, POTEE, POTEG, POTEH, PRAME, PRM1, PRM2, PRSS50, PRSS54, PRSS55, RBM46, REC114, RGS22, RHOXF2, ROPN1, SAGE1, SEMG1, SLCO6A1, SPA17, SPACA3, SPAG1, SPAG17, SPAG6, SPAG8, SPAG9, SPANXB1, SPANXD, SPANXN1, SPANXN2, SPANXN3, SPANXN4, SPANXN5, SPATA19, SPMAP2, SPO11, SSX1, SSX2B, SSX3, SYCE1, SYCP1, TAF7L, TDRD1, TDRD6, TEKT5, TEX101, TEX15, TFDP3, TMPRSS12, TPPP2, TPTE, TTK, TULP2, XAGE1B, XAGE2, XAGE3, XAGE5, ZNF165
Column: vdac140_suppl_supplementary_table_s2.xlsx-Tabelle1-CT_identifier
Caption: were compiled based on (I) pre-described pan-cancer TAA retrieved from CTdatabase (n = 276) (**Supplementary Table 2**)  Click here for additional data file

Genes (33): APLNR, AQP1, ARHGAP36, CALR, CDCA7L, CHI3L1, CRIM1, CTBP1, DHRS2, FCGBP, GPR17, GSTM5, HES1, HES6, HOXA3, ID4, LFNG, NES, NKAIN4, NMB, PRR11, RGMA, RGS1, RND2, SELL, SERPINA3, SF3A2, SOX11, SOX4, TMEFF2, TRIM47, UCP2, VCAM1
Column: vdac140_suppl_supplementary_table_s8.xlsx-Tabelle1-Unnamed_0
Caption: RNA-seq: > 0.5 TPM in the healthy control tissue were excluded from our analysis (**Supplementary Table 8**)  Click here for additional data file

Genes (55): ADGRB1, APLNR, AQP1, ARHGAP36, ASIC4, CACNG4, CALR, CAMK2A, CARNS1, CCK, CDCA7L, CHGA, CHI3L1, COL20A1, CPLX2, CRIM1, CTBP1, DDN, DHRS2, FCGBP, GAA, GRIK3, GRIN1, HHATL, HOXA3, ID4, INA, KLK6, LFNG, LGI3, LHFPL3, MYRF, NEFL, NES, NKAIN4, NPIPB3, OPALIN, PRR11, RGMA, RGS1, RND2, RPH3A, RPS4Y1, SELL, SHD, SLC10A4, SOX11, SOX4, SST, SULT4A1, TMEFF2, TMEM235, UCP2, VCAM1, VSTM2B
Column: vdac140_suppl_supplementary_table_s8.xlsx-Tabelle2-P1
Caption: RNA-seq: > 0.5 TPM in the healthy control tissue were excluded from our analysis (**Supplementary Table 8**)  Click here for additional data file

Genes (20): ARX, CACNG4, CALR, CCNA1, DHRS2, GRIK3, HOXA3, ID4, LGI3, NPIPB3, PRR11, RPS4Y1, SELL, SHD, SOX4, SPAG6, TMEFF1, TPPP2, VCAM1, VSTM2B
Column: vdac140_suppl_supplementary_table_s9.xlsx-Tabelle1-Unnamed_1
Caption: for HLA-matched in silico epitope predictions using the IEDB processing algorithm (Figure 4D, E; **Supplementary Table 9**)  Click here for additional data file

Genes (7): ARX, CCNA1, NR6A1, SPAG6, SYCE1, TMEFF1, TPPP2
Column: vdac140_suppl_supplementary_table_s7.xlsx-Tabelle1-Unnamed_1
Caption: instead used for HLA-matching in silico prediction of epitopes using the IEDB Processing tool30 (**Supplementary Table 7**)  Click here for additional data file

Paper: PMC9526356
